Gene lists read by software from the paper's tables and supplementary files (Rummagene). Names were converted to human gene symbols, whatever the organism studied; row order is not kept.

Genes (13): ANXA3, CD5L, CMBL, EFHD2, GATA5, GSTA1, GSTM3, HBB, LAMC1, LCN1, PDXK, SCN2A, SFPQ
Column: 41598_2020_Article_69281.nxml--Gene_symbol
Caption: abundance in cases with progressive disease compared to non-progressive disease are listed in Table **7**  Top differential expressed BALF proteins comparing progressive to non-progressive casesGATA5CMBLPDXKHBBAXA81HBAANXA3GSTM3GSTA1LEG1HLAMC1F8VR50GPDAEFHD21B15CD5LLCN1S4R3A2SFPQE9PMV2

Paper: PMC7413390
